Gene lists read by software from the paper's tables and supplementary files (Rummagene). Names were converted to human gene symbols, whatever the organism studied; row order is not kept.

Genes (1543): CSPG4 ALKBH7 NTRK2 MEX3D KRTAP10-10 MORC2 SLC7A5 BNIP1 RUNX1 FBH1 RAG1 URB1 CPLANE2 COQ6 NUTM2D KCNN4 TTLL11 MUC3A CCL19 FOXP3 KRTAP12-2 PLCG2 IDO1 PPP2R1A GTSE1 NAAA CERCAM MMP15 PILRB EMP1 FAM178B MRPS30 SNAPC5 CCDC7 MIX23 ACIN1 HSBP1L1 UGT2B10 SDHA MTSS2 PEX16 MPIG6B NRBP1 PTRHD1 FCMR FREM1 RETREG1 NFASC SMIM17 CDC14B HAS3 ZBTB17 U2AF1 ENHO RHOB PAQR3 TRPM5 FOXP4 RNASET2 GCAT KCNC2 PDE9A SBNO2 LRRC55 TNFAIP8 SCG5 SLC6A18 JTB POLR1G MAD2L2 C16orf78 OR11A1 NCOA4 UQCC1 U2AF1L4 CDRT15L2 PLXND1 DHRS13 SUV39H1 SYT1 VPS26C DEFA6 CDCA4 DSP IL1B CDHR5 SUGP2 ZNF335 SLC6A3 TRIOBP CD81 SPDYE2 LGALS4 HOXD3 MAML3 TNNC1 ZNF503 SFT2D1 KRT6B ATXN2L HM13 NOX1 AZU1 PRSS3 HTR6 WDPCP ZNF580 SET ATF3 GRIK4 KRTAP6-3 ARHGEF11 NEU4 ATP8B3 OLFM4 SLC12A4 CATSPERG CHERP PRKAG3 SAMD4A SLC25A39 PIH1D2 ATP5MJ CHADL SLC25A4 TRAF4 CARMIL2 ITGBL1 PRELID1 AGER JPT1 TFDP1 CCDC171 EOLA2 LRRC73 PROM1 NT5DC3 USP6 ARPC2 DTNA ATRNL1 CD3D GNAZ HSPB6 LCOR WDFY4 CAMP TPP1 RTN4RL2 RIPK3 MAG IVD MFAP5 YBEY MT-CO2 MICOS13 IDS NEBL ARMCX4 TCP11X2 MAGED1 MED10 ASPNAT SLC3A1 BOLA2B DCUN1D2 WBP1L PGM5 RBP4 SEL1L MCUR1 TLCD4 GOLGA6C CBX7 ARMC9 DAB1 FRMPD3 GET3 OXER1 CCDC57 APOBEC3B SPNS3 EFNA4 SIVA1 NRF1 ARL16 STXBP4 LCE1C ALDH1A1 PHB1 SERPINA1 FAAP20 ILKAP HDDC2 NRXN2 CHMP7 CDH22 RPL37A MYORG DDRGK1 CALY TNFRSF19 ZNRF4 TRAFD1 C11orf86 ACP7 WDR3 MOB3B GPR161 ABCF2 SRRM2 KCTD5 TAFA4 FBXO48 EPHB2 DBNDD2 CLU TNRC6C A4GALT TARP NDUFS6 STKLD1 B9D1 RHOBTB2 IGSF9B SNRNP25 AACS LRP3 GPX1 SERPING1 UBE4B HTT P2RX3 CHD2 C1QTNF12 FAM180A VPS16 UNC93A SLFN11 TBATA AK1 PRAF2 XRN2 NKAPL MAST3 ZC3H18 DDIT4 PDE6G MEF2C TXNL4B FIBCD1 PHF21B TBC1D3L KIR3DL2 TACO1 SLC15A1 KBTBD11 CREB3L1 NCKAP5 SV2C LRRC27 GCDH SLC6A8 GP9 YJEFN3 TP53I3 SCGB3A2 HLA-F DUOXA1 IL17RA ACOT7 LCE1D VSX1 AP1AR COMMD4 ATP7A MISFA FPGS SBSPON DBF4 NID2 PDZD8 HMBOX1 ZSCAN2 THUMPD1 CASS4 SCML4 MEDAG PSMD13 INTS13 PRRG1 DCLK2 AGO1 MYOM2 PGGHG ACMSD ZDHHC22 COX7B ARHGAP30 KRT78 KRT7 BRD9 CYP4X1 TMUB2 HNRNPUL1 LY86 P3H1 KRTAP3-1 KIAA1671 RPL26 KRT83 ROR1 ITGB5 HIP1 ZNF385C CASP1 MSH5 PRPF40B PPM1B ZNF607 HIF3A PWP2 NKX1-2 POLRMT AURKAIP1 USH1C SERF2 KALRN MOV10 LTK PARD3 TRPC6 WASHC1 KRTAP5-10 TMEM147 ZMAT5 PPP1R13B CIMAP1A PSPC1 PER1 TNC REX1BD GNG13 CABIN1 ATAD3C EIF2B4 ARFRP1 GSTM2 SERPINA6 PTH2 NUP62 NLRC3 SUSD4 MYOZ3 ILF3 NDUFA11 ZNF205 OLFML2A CEBPA TCFL5 PKD2L1 HOXA9 DTNBP1 E2F7 CT45A7 F7 STIP1 TBX10 CHAD PCGF3 KCNC3 AKT2 EIF5AL1 TRMO STUB1 SPACA1 OR5H1 MYH2 FAM193B ADGRE1 HDHD5 NUP42 FZD9 MPPED1 TCEAL9 VSIG10L FKBPL COL16A1 RGS16 PSMG3 SSTR1 C2 LRPAP1 RANGRF GYPA PRKCZ ZNF577 BRF2 AAK1 USP7 ELAPOR2 SRSF9 KLF14 OR2AG2 ANKRD66 KLHL6 FEM1A AATF PIN1 SERINC5 C4BPA FBXO11 ITPR2 SDHAF2 ENTPD1 SMARCB1 PRICKLE1 OR2H1 CLDN2 CORO6 GSTZ1 COMT PRR33 VPS18 ABL1 HSPB9 ABO TPTEP2-CSNK1E TMED9 PSMB9 SCN5A INKA2 GCHFR REG3A GOLGA6L6 SH3TC1 IL36G DHPS CHRNA7 GPR88 SLC5A2 RET MTMR3 NOTCH1 SDCCAG8 SIGLEC11 TPTE2 ZCCHC18 NAT10 TAPBP GPATCH4 DST H2BC21 TAOK2 ERLN CKB SPTAN1 GEM PLD1 PDPK1 ST3GAL1 PNLIPRP1 IQGAP2 ZNF512B COASY RPH3A PPP1R27 HSPA6 TXNDC11 TMEM208 SMARCA1 KCP GGN PMM1 CYP17A1 HERC2 SLC22A31 ERI3 PPP4R2 EXOC7 FLG ELP6 LMX1B ACCS LMAN1L BABAM2 NIT1 VAPA KIF26A HAUS3 INTS15 TMEM151B GUK1 BEX5 ANP32E TAGLN2 GATA4 SMKR1 ODF2 CIB3 SCAP CASP3 PMF1 ASPSCR1 PASK JADE2 CREB3L3 PRLH LANCL3 LHX1 TP53AIP1 ATAD5 SERP2 BACC1 SEC61A1 CSF3R TMEM238 UPF3A CIMIP2A FAM171A1 FLII RAP1GAP2 GPSM1 LCE1A TCEA3 ETV2 ADCY7 SYNGAP1 SORCS3 PLAGL2 NFKBIL1 ZSCAN25 WIPI2 MBD1 FAM53B AMN ACY3 SQSTM1 CADPS PCDHB13 MEF2D TAC3 RPL36A MCF2L IFT27 FKBP10 CACNA1H MMP17 DOT1L IL38 FGG PTPA PTMS DENND1A WDR93 ARPC4-TTLL3 SSUH2 AXIN2 ZNF687 CERS3 TGFBR3L INHBC MAT1A SLC38A12 MTA2 COX6B2 GAMT RPL18 BEX2 CTU1 PAH ZHX3 ATM KAT2A TRIM39 PDCD1 C21orf58 ARHGEF26 PPP1R14A YWHAE MMP19 TIMM23 ARHGAP9 OR9Q1 HSH2D TMEM191B C10orf53 PARD6A FTL FCN1 CDC20 LCE3E TRPM6 DIP2A MUC1 SP8 CAPZB KCTD19 TRIM61 HAS2 DHDDS GTF3C5 HLA-DMB FUOM EDARADD NCDN BEND3 LINGO4 IPO13 LAIR1 PTGDS PKD1 TAS1R3 APOL1 SPRR2F LRFN1 LMBR1L GOLGA8R CYC1 DCAF17 MRPL46 CSTF3 PLCG1 ARHGDIA RPS15A ACR TGFBR2 VWF VWCE NTN1 GLIS3 GRIPAP1 GPR180 DOCK6 MAGEC1 FARS2 MCC DUSP8 MRPL54 PHPT1 RPL22 STK26 WDR27 ACAD8 ZSCAN30 KIRREL3 SLC25A42 POLE4 CEP164 BRK1 OAS1 TYROBP MRPL2 MAT2A RPS6KA4 GALNT2 APOE UGT1A6 ANKDD1A SPRR1A OTOS PI4K2A PLP1 USP22 SPRY4 TERT FAM193A DMWD FAT3 MYH14 LRRC74B PPP1R14D HSPA1A PLXNB2 GYPC RUFY1 PQBP1 EDF1 CYBC1 RGS2 TMED4 ZNF157 PSD3 RBM20 RIMOC1 CFAP107 CTXN1 SUGP1 H4C3 COLGALT1 AKR1C8 XKR4 ANKRD13C TRAPPC5 TRMT61A TRAM1 TRUB2 PADI2 ZNF623 POU3F1 OMP TUFM NOBOX FARSA TMEM65 CCNL2 WNK4 B4GALNT4 PGPEP1 MAOA TRAPPC6A NFKBIB PDXP DEFB128 MRPL53 TAF6L CRTC1 ARMC7 CUEDC1 LCA5 MAMSTR WASHC2C TECR EPS8 SEC14L2 UNC45A SMTNL2 ARHGEF15 TCF15 ANAPC15 GNA11 AUP1 PCDHGA8 MCRS1 IFITM10 DISC1 TSFM CHST6 TXN2 SLC9D1 HTRA3 DRD2 SLF2 CCDC124 DMKN SFTPA2 ZCCHC14 SMIM22 POLR2I MTFP1 RPL29 SDC4 ASAH2 DEFB124 HNRNPU SPDYE3 NREP CDC123 PABPC1L PDE4A EFHC2 PPIE REP15 FADS1 ECH1 GOLGA8A SPEN DQX1 MAFA MESP1 IFT43 NHLH2 BRD3 GDPD3 EDN3 HAUS8 NELFA ACTN4 NHERF4 P2RX5 PYGB SLC5A11 HDGFL1 TSPAN10 HOXA10 SMG5 PEBP1 EIF3G WDR97 CTDP1 TMEM222 ZNF816-ZNF321P RASGRP4 ADGRL2 ELOVL6 UCP3 ERICH4 TFE3 GGTLC2 USP17L25 SEC23B RPS21 FBLIM1 MST1 RPL31 DMPK SEMA6C OTUB1 ZNF646 KRTAP4-12 NKX2-3 AREG EIF4A1 NRCAM UROS COA3 CD177 OR10H2 RNF31 MECR CYP2R1 MAB21L3 PRRC2B PSMA7 TMEM198 KCNJ2 RAB7A SCUBE1 SLC11A1 C16orf89 CCHCR1 ZACN PVR SPACA3 TP53TG3 CCR7 TMED3 MGMT CLDN7 TSPAN11 KRT25 SIPA1 DLG2 PPP2R2D H3-5 MAST2 SYT2 SPEG LRRN2 LILRA1 STAP2 CD47 SCEL SNRPB MOB3C SIRT7 VPS51 GZF1 BTN2A1 MRPL28 PDE4DIP NUDT2 TUBAL3 COL10A1 IGFBP1 SPEM1 CDK5RAP2 CT47A11 CLDN19 SCGB1A1 PREPL MT-ND2 STXBP6 ENTPD6 RPL39L CHD5 CDH16 ERBB2 MYG1 OR5L2 LAMC3 GRIK3 RER1 PTPRC MTTP RUSF1 PDIA2 MCAT TMEM120B HELZ2 KIAA0513 PLAAT5 CYREN RPS20 AQP1 EDN1 NTNG2 WNT3A ABHD16A MT-ATP8 ELP5 NDUFA13 KANK3 CASTOR2 GARNL3 LCN8 DACT1 RBM10 IL18RAP S100A16 RPL39 BLCAP STN1 SPRR2D RUSC2 PPFIA1 DOK7 PCDHA7 HS3ST5 WHR1 CDCP2 AGBL3 EVA1C TCEA2 MSX2 ZNF138 RFT1 FDX2 UBN1 HGSNAT CASP10 PTPN18 SAMD11 USP49 PCDHB9 CT45A5 CACNA2D2 RPRD2 HBZ RECK ANKRD54 SYCE2 AIFM2 CD247 NADSYN1 TES SPRR4 SELENOP EIF6 LZTS3 SYNE1 CDC45 CELA3A TUBGCP3 HPSE2 EIF3B TTLL1 NHERF2 VAMP5 SRP68 NMRAL1 AUTS2 CDK5 BEAN1 SFXN5 RIMS4 CST1 TLCD3A SUN1 PRB1 KIRREL2 DYNC2I2 SRRT RNASEH1 CAMKK1 AKR1B15 PRAME CSNK1G1 TTC7A BHLHE41 TUBB3 MARK4 CD44 MED8 SDCBP2 GRIK2 MUC4 IYD TLE6 NOP56 WDR5 SAXO4 CSAG1 AKR1C4 DGAT2 LARP4B AKR1B10 ACAP3 CST2 PRY2 KRTAP2-1 PCDHGA7 INF2 CAB39L CALML5 SLC9A8 MDGA1 TRIM29 SLX9 ST14 PMP22 ANXA6 SF3B2 MISP C2orf72 C1QTNF8 TNFRSF12A AHSA1 PPP1R7 CHAT LRRC23 ZFTA PAFAH1B3 HRH3 KRTAP10-8 C20orf144 NR2C2AP RGS4 PTGER3 POU5F1 TRPM2 ACE SNX22 NOP16 ZNF511 TXNL4A CA2 HLA-A TNK1 SSBP2 ZNF737 VPS53 DUX4 TPD52L1 RBM14 GOLGA6L7 PANX2 ARL2 VGLL4 ZC3HAV1L POLE TBPL1 SSX3 AMIGO3 CRYBA2 ZNF559 SNX29 PREB LGR6 PDE6D PDZD2 GPX4 SDHC IL10RB IQSEC2 ZCCHC24 ABCF1 TAF5L PSMC5 PMPCA F13A1 KRT18 ESPNL TMEM240 DHX37 EMC4 KRTAP9-7 MUC17 KRT20 ISX C8orf74 PARP1 RDH5 MOG ZNF519 SYNE2 IRF2BPL ZFAND3 TMEM219 RPS12 TMEM40 RNPS1 TMEM243 SPATA33 LRMDA ARHGAP21 DKKL1 NDUFC2 NBAS SLURP1 ESPL1 IRF2BP1 CELF5 IPO4 TFF3 PDCD11 IFIT1 NEGR1 ARID5A SYBU TFEB KRTAP2-4 CHMP4B GRHPR P3H3 MT-ND3 PPP4C STPG3 HS6ST2 SECISBP2 CCDC107 CPAMD8 TCF20 UFM1 RPL18A ITPRID1 SNX33 CAPN6 PTGES3L-AARSD1 PTGS2 ANKRD11 MALRD1 CFAP74 RARA INTS4 HACE1 C3orf22 GSN MAN1C1 MIER2 DGAT1 S100A9 DENND2B MED11 UTF1 QSOX2 LCN2 ATF2 ADRM1 B4GALT3 HINFP POLR2F IL2RG MSN PRUNE2 PCDHB14 FHOD3 CCT7 RESF1 SCRN1 CINP CDC40 CFAP96 LOC647264 USP17L2 IGSF1 BRD7 ISLR DRD5 CIB1 MRGPRE SEC14L4 KLF12 HINT2 SPATA21 SSC5D FCRL1 MYMK MAP3K7CL FOXK2 FCGR2C TRAPPC1 SF1 SULT1A4 RASGEF1C CNTD1 GPER1 NXF1 GSTM5 PLEKHG5 ZNF550 ADAM12 NDUFA10 CRYBB2 KATNIP BEND7 FBXW2 WDR44 PRPS1 ATP1A3 SLC16A4 CD4 CACNA1D SRF BRPF1 POLR2J3 TYMP HDGF LAMA4 TRIO RRAS2 ACSM5 GRB14 ATP13A2 PRB3 DLGAP3 CCND3 BRSK2 MAEA MGP SLC17A4 TFAP4 CT45A1 CHCHD6 EIF2D PI4KA DNMT3A MTHFR SACS FASTKD4 DMRT2 FAM177B PPP2R5B TSTD1 IRX5 DKK3 IGF2 CHCHD5 EXOSC3 PEBP4 GPR152 FERMT1 DENND2A DCT LEPR GJA4 ASXL2 LGI4 PPM1N SHFL PPFIBP1 CCDC159 CDC14C ZFYVE9 ERCC3 ARHGAP10 IRF8 C15orf62 FIS1 LGALS2 TMEM174 AFDN ANKRD29 ANKAR PPARGC1B FAM50B MYO18A PIP5K1A RBAK-RBAKDN LSM10 EXOSC7 SAP30BP CCNT1 VAMP2 PPDPF ADAD2 LYZL1 DLK1 DRC12 CLCC1 CUEDC2 BST2 PPP6R1 PTMA TRIM11 DPH2 KRAS PHF10 NSUN2 CEP72 PSMC3 BUB3 RBMS1 NOS2 TMEM250 MAGEA6 PRODH KEAP1 C2CD2 NAGK ABCA3 WNT6 PHACTR3 UBE2J2 SF3A2 TMED7-TICAM2 COPS7B PARP12 FUS OR4F15 MORN1 TRAPPC12 WAS HSD17B14 RAD9A CSNK2A1 SYNC TM6SF2 SNX8 PRDM13 C8orf58 CSH1 KCNJ13 NBPF15 CA6 MAPK13 SULT4A1 PRKX MDH2 GNAO1 CCDC17 PPIB PTPN7 KRTAP3-3 ATG4D KIF17 ADAMTS19 CIBAR1 NAALADL2 LRRC19 PAF1 GSAP VAV1 KCNH3 TICRR POLM CHRM2 GALNT11 ADAMTSL5 HK1 XCR1 CBX6 NFE2 SESN2 CHKB VAX2 UNKL ISG15 SPEM2 ZNRF2 ZSWIM4 CD70 CSF1 UBA1 SERBP1 WDR74 NEUROG3 ADGRG7 MACROD2 EDC3 PHOSPHO1 RAC2 FHOD1 ADAMTS7 AQP12A LRCOL1 FOXA1 USP37 SNRPA KLK9 HBG1 RSPH9 FAM3D CTRB2 H1-7 TGFB1I1 SPSB4 KLK2 ACTR5 ZBED11 ZNF527 ABCB1 SLC4A1 CIMIP6 BIN1 PSMC4 ALPI GTPBP6 ENDOV HP NUDT18 YEATS2 POLR1C MAP3K6 NUDC C2CD4C CFH AIP R3HCC1 BCAP31 CMTR1 APCDD1 SHISA7 SMUG1 CLPTM1L RGS22 PIK3C2B CCDC33 MUC2 RPS19BP1 PDZK1IP1 PDXK SOD3 SLC35F6 KRABD5 FANCD2 SS18 ZNF792 RPL21 SLC17A7 PRMT2 IDH3G CHMP1A POLR2J POLR3D MAP2K5 SREBF1 CELF2 KIF26B VPS8 RTBDN RHOQ EXOC2 ST8SIA1 APOA1 PLEKHB2 DPT ARRDC2 NAA10 DCTD TRIM56 ADGRB2 TNNI3 EFNA1 TRIM44 WDR83 KNL1 SRRM3 LEF1 TBL1X POM121 ANXA1 HTR1B TG TPRG1L ENO4 MBOAT7 DPP4 MT-ND5 KCNMB3 RETREG2 CYP1A1 CHMP3 CYP24A1 ZDHHC20 NDUFB7 BUD31 ENTPD4 CFAP263 ULBP2 SPAG7 CLEC4M NPTN CD3G LCE3B RMDN1 CERS1 GPHB5 THADA CDK5RAP3 IL1RN TMEM200A NDUFS7 GGA1 NARF HAUS7 DNAAF5 GDI2 HRH1 RPS9 YPEL1 ARL6IP1 NUP93 SNX3 CCDC170 LINC02210-CRHR1 PLA2G7 RAMP1 LRRC8E CDC25B FAM153A MSH6 PKLR SULT6B1 TSPAN4 MUC6 PBLD EEF1D ELF3 SMG6 MRM1 GBP4 ZNF316 SCO1 KRTAP19-8 KCNK15 ALDOB FEN1 COL11A2 SUN5 MYLK NSUN5 CLGN COQ8A HOPX NUDT10 RHOA ZC3HAV1 BMF CCDC167 RASSF4 CP PRPF31
Column: oncotarget-09-13551-s002.xlsx-up_and_down_aldh_pos_vs_neg_p_0-Unnamed_5
Caption: observed 1015 up-regulated and 1906 downregulated transcripts in ALDH+ cells compared to ALDH− cells (**Supplementary Table 1**)

Genes (8): CYP1A1 ATM POU5F1 CDC25B TP53AIP1 GAPDH SOD3 CCND3
Column: oncotarget-09-13551.nxml--Name
Caption: RNA was reverse transcribed using a High Capacity cDNA Reverse Transcript Kit (Part No: 43688**1**)  List of SYBR green primers used in current studyGAPDHCDC25BCCND3ATMTP53AIP1SOD3CYP1A1POU5F1

Paper: PMC5862598
